Paper: PMC12563501
Source: Rummagene, which extracts columns of genes from supplementary tables. Genes are given as human symbols even where the study used another organism, and not in the table's order.

Column: ijms-26-10140.nxml-Table_1-Gene
Genes (10): HADHB, ECHS1, HADH, ACADS, ACADVL, ACAA2, ACAD9, ACADL, HADHA, ACADM
